Paper: PMC11840727
Gene lists read by software from the paper's tables and supplementary files (Rummagene). Names were converted to human gene symbols, whatever the organism studied; row order is not kept.

Column: thnov15p2375s1.pdf-2-Gene_name
Genes (15): GPI, SLC2A1, DLGAP5, LDHB, PGK1, ENO1, LDHA, TPI1, ALDOA, PKM, HK2, USP11, PFKP, PGAM1, MYC
